Paper: PMC12304134
Source: Rummagene, which extracts columns of genes from supplementary tables. Genes are given as human symbols even where the study used another organism, and not in the table's order.

Column: 41467_2025_61897_MOESM8_ESM.xlsx-Fig_4C-Unnamed_0; 41467_2025_61897_MOESM9_ESM.xlsx-Fig_4C-Unnamed_0
Genes (985): ABCF1 ACAA2 ACADM ACADVL ACAT1 ACBD3 ACLY ACO1 ACO2 ACOT7 ACSL3 ACSL4 ACTB ACTC1 ACTN1 ACTN4 ACTR1A ACTR2 ACTR3 ADGRF5 ADH5 ADISSP ADK ADPRS ADSL ADSS2 AGK AGPS AHCY AHNAK AIFM1 AIP AK1 AK2 AK4 AKR1B1 AKR1C3 AKR7A2 ALB ALCAM ALDH18A1 ALDH1A1 ALDH2 ALDH7A1 ALDH9A1 ALDOA ALYREF ANP32A ANXA1 ANXA2 ANXA3 ANXA4 ANXA5 ANXA6 ANXA7 AP2B1 AP2M1 AP3D1 APEX1 API5 APMAP APOB ARCN1 ARF1 ARF4 ARF6 ARHGDIA ARIH1 ARPC2 ARPC3 ARPC4 ARPC5 ARPC5L ASNS ATAD1 ATIC ATL3 ATP1A1 ATP1B1 ATP2A2 ATP2B1 ATP5F1A ATP5F1B ATP5F1C ATP5ME ATP5MG ATP5PB ATP5PD ATP5PF ATP5PO ATP6V1B2 BANF1 BASP1 BCAP31 BLVRB BSG BTF3 BUB3 C11orf68 C1QBP C4B CACYBP CAD CALB2 CALD1 CALM3 CALR CALU CANX CAP1 CAPG CAPN1 CAPN2 CAPNS1 CAPRIN1 CAPZA1 CAPZB CARM1 CARS1 CAST CAT CBR1 CBX3 CCT2 CCT3 CCT4 CCT5 CCT6A CCT7 CCT8 CD2AP CD44 CD74 CDC37 CDK1 CDV3 CERS2 CFL1 CHLSN CIRBP CKAP4 CKAP5 CKB CLIC1 CLIC4 CLPTM1 CLTA CLTC CLU CMPK1 CNDP2 CNN2 CNN3 COLGALT1 COPA COPB1 COPE COPG1 COPS4 CORO1B CORO1C CORO7-PAM16 COTL1 COX4I1 COX5A COX5B COX6C CPD CPNE1 CPNE3 CPOX CPSF7 CRKL CS CSDE1 CSE1L CSRP1 CSTB CTNNA1 CTPS1 CTSB CTSD CTSZ CTTN CUL4B CYB5B CYB5R3 CYC1 CYFIP1 CZIB DARS1 DBI DBNL DCD DCTN2 DDAH1 DDB1 DDOST DDX19A DDX39B DDX3X DDX5 DECR1 DEK DHX15 DHX9 DIAPH1 DLD DNAJB1 DNAJB11 DNAJC19 DNAJC8 DNM1L DNM2 DPM1 DPP9 DPYSL2 DSG1 DSP DTYMK DUSP3 DUT DYNC1H1 DYNC1I2 ECE1 ECHS1 ECI1 ECI2 ECPAS EEF1A1 EEF1B2 EEF1D EEF1G EEF2 EFHD2 EFTUD2 EHD1 EIF1AX EIF2S1 EIF2S2 EIF2S3 EIF3A EIF3B EIF3C EIF3D EIF3F EIF3G EIF3I EIF3L EIF4A1 EIF4A3 EIF4B EIF4E EIF4G1 EIF4G2 EIF4H EIF5 EIF5A EIF5B EIF6 ELAVL1 ELOB ELOC ENO1 EPHX1 EPRS1 EPS8L2 ERAP1 ERH ERO1A ERP29 ERP44 ESYT1 ESYT2 ETFB EWSR1 EZR FAM3C FAM50A FARSA FARSB FASN FAU FBL FEN1 FH FKBP1A FKBP2 FKBP3 FKBP4 FLG2 FLNA FLNB FLNC FN1 FUBP1 FUBP3 FUS FXR1 G3BP1 G3BP2 G6PD GALNT7 GANAB GAPDH GART GBE1 GCLM GCN1 GDI1 GDI2 GGCT GIPC1 GLO1 GLOD4 GLRX3 GLS GLUD1 GMFB GMPS GNA11 GNAI2 GNB2 GOT2 GPD2 GPI GRB2 GRPEL1 GSN GSS GSTM3 GSTO1 GSTP1 GTF2I H1-2 H2AC14 H2AC20 H2BC14 H3-3B H4C1 HADH HADHA HADHB HARS1 HBA1 HDAC6 HDGF HDLBP HEBP1 HIBADH HINT1 HK1 HLA-A HLA-B HLA-C HLA-DRA HLA-DRB1 HLA-G HMGA1 HMGB1 HMGB2 HMOX2 HNRNPA0 HNRNPA1 HNRNPA2B1 HNRNPA3 HNRNPAB HNRNPC HNRNPD HNRNPDL HNRNPF HNRNPH1 HNRNPH3 HNRNPK HNRNPL HNRNPM HNRNPU HNRNPUL1 HPCAL1 HPRT1 HRNR HSD17B10 HSD17B12 HSD17B4 HSD3B2 HSP90AA1 HSP90AB1 HSP90B1 HSPA1B HSPA4 HSPA5 HSPA8 HSPA9 HSPB1 HSPD1 HSPE1 HSPH1 HUWE1 HYOU1 IARS1 IARS2 ICAM1 IDH1 IDH2 ILF2 ILF3 IMMT IMPDH2 IPO5 IPO9 IQGAP1 IRF2BP2 ISG15 ITGA2 ITGA3 ITGA6 ITGB1 ITIH2 JPT1 KARS1 KHDRBS1 KHSRP KIF27 KIFBP KPNA2 KPNB1 KRT1 KRT10 KRT14 KRT16 KRT18 KRT19 KRT2 KRT5 KRT6A KRT7 KRT8 KRT9 LACTB LAP3 LARS1 LASP1 LBR LDHA LDHB LETM1 LGALS1 LGALS3 LIMA1 LIN7C LMAN1 LMAN2 LMNA LONP1 LRPAP1 LRPPRC LRRC59 LSM3 LTA4H M6PR MANF MAP1B MAP2K2 MAP4 MAPK14 MAPRE1 MARCKS MAT2A MAT2B MATR3 MCAM MCFD2 MCM3 MCM7 MCMBP MCTS1 MDH1 MDH2 MIF MIX23 MKI67 MLEC MMGT1 MRPL11 MSN MTDH MTHFD1 MVP MYDGF MYH6 MYH9 MYL12A MYL6 MYO1C MYOF NAA50 NACA NADK2 NAMPT NANS NAP1L1 NARS1 NCEH1 NCLN NDC80 NDRG1 NDUFAF2 NHERF1 NIBAN2 NIT2 NME1 NME2 NNMT NNT NOMO2 NONO NPEPPS NPM1 NSFL1C NSUN2 NUCB1 NUCB2 NUCKS1 NUCLEOLIN NUDC NUDT2 NUDT21 NUP153 NUTF2 OAT OCIAD1 OGDH OLA1 OTUB1 OXSR1 P4HA1 P4HB PA2G4 PABPC1 PABPC4 PACSIN2 PAFAH1B2 PAFAH1B3 PAICS PAK2 PALLD PALM2AKAP2 PARK7 PARP1 PARVA PBK PC PCBP2 PCMT1 PCNA PCYT1A PDAP1 PDCD10 PDCD5 PDCD6IP PDE12 PDHA1 PDHB PDIA3 PDIA4 PDIA6 PDLIM5 PDXK PEBP1 PFAS PFDN1 PFDN2 PFDN5 PFDN6 PFKL PFKP PFN1 PGAM1 PGD PGK1 PGLS PGM1 PGM2 PGRMC2 PHB1 PHB2 PHF6 PICALM PIN1 PIN4 PITPNB PITRM1 PKM PLEC PLIN3 PLOD1 PLOD2 PLOD3 PLS3 PNP POFUT1 POLE3 PPA1 PPA2 PPIA PPIB PPIF PPP1CA PPP1CC PPP2R1A PPP5C PRDX1 PRDX2 PRDX3 PRDX5 PRDX6 PRKACA PRKCSH PRKDC PRMT1 PRMT5 PRPS1 PRPS2 PRSS1 PRSS3 PSAT1 PSMA1 PSMA3 PSMA4 PSMA5 PSMA6 PSMA7 PSMB1 PSMB2 PSMB4 PSMB5 PSMB6 PSMB8 PSMC1 PSMC2 PSMC3 PSMC4 PSMC5 PSMC6 PSMD1 PSMD11 PSMD12 PSMD13 PSMD2 PSMD3 PSMD5 PSMD6 PSMD7 PSMD8 PSME1 PSME2 PSME3 PTBP1 PTMA PTPA PTPN1 PUF60 PYCR1 PYCR2 PYGB RAB10 RAB11B RAB11FIP5 RAB18 RAB1B RAB2A RAB34 RAB5C RAB6A RAB7A RAC1 RAC2 RACK1 RAD23A RAD23B RALA RAN RANBP1 RAPH1 RARS1 RBBP7 RBM12 RBM14 RBM3 RBM8A RCC1 RCC2 RCN1 RDH11 RDX REXO2 RGS10 RHOA RNH1 RPA2 RPA3 RPL10 RPL10A RPL11 RPL12 RPL13 RPL13A RPL14 RPL15 RPL17 RPL18 RPL18A RPL19 RPL21 RPL22 RPL23 RPL23A RPL24 RPL26 RPL27 RPL27A RPL28 RPL29 RPL3 RPL31 RPL32 RPL35 RPL35A RPL36 RPL37A RPL38 RPL4 RPL5 RPL6 RPL7 RPL7A RPL8 RPL9 RPLP0 RPLP2 RPN1 RPN2 RPS10 RPS11 RPS13 RPS14 RPS15 RPS15A RPS16 RPS17 RPS18 RPS19 RPS2 RPS20 RPS21 RPS23 RPS24 RPS25 RPS27 RPS27A RPS28 RPS29 RPS3 RPS3A RPS4X RPS5 RPS6 RPS7 RPS8 RPS9 RPSA RRBP1 RTCB RTN4 RUVBL2 S100A4 S100A6 S100A9 S100P SAE1 SAMHD1 SAR1A SBDS SCCPDH SCFD1 SCO1 SCP2 SDF2 SDF2L1 SDHA SEC22B SEC23A SEC31A SERBP1 SERPINB1 SERPINB7 SERPINB9 SERPINH1 SET SF1 SF3A1 SF3B2 SF3B3 SFN SFPQ SFXN1 SFXN3 SGTA SH3BGRL3 SH3GLB1 SH3KBP1 SHMT2 SKP1 SLC16A3 SLC1A5 SLC25A1 SLC25A11 SLC25A22 SLC25A24 SLC25A3 SLC25A4 SLC25A6 SLC2A1 SLC3A2 SLIRP SMC4 SMS SND1 SNRPA SNRPD1 SNX2 SNX3 SOAT1 SOD2 SPART SPATS2L SPCS2 SPTBN1 SQSTM1 SRI SRM SRP14 SRP54 SRP68 SRP9 SRPK1 SRPRB SRSF3 SSB SSBP1 SSR1 SSR4 SSRP1 ST13 STAT3 STAU1 STIP1 STK26 STMN1 STMN2 STOML2 STRAP STT3A STXBP2 SUB1 SUCLG1 SUMF2 SUPT16H SYNCRIP TAF15 TAGLN2 TALDO1 TAP2 TAPBP TARDBP TARS1 TBCA TBCE TCERG1 TCP1 TES TFAM TFG TFRC TGM2 THBS1 TIMM13 TIMM44 TIMM8B TIMM9 TKT TLN1 TMBIM1 TMED10 TMED4 TMED5 TMED7 TMED9 TMEM43 TMOD3 TMPO TMSB4X TMX1 TNPO1 TOMM40 TOMM70 TOP1 TOP2A TOR1AIP1 TOR1AIP2 TPD52L2 TPI1 TPM3 TPM4 TPT1 TRAM1 TRAP1 TRIM21 TRIM28 TRIP10 TRMT112 TTLL12 TTR TUBA1B TUBB TUBB2A TUBB4B TUFM TWF1 TWF2 TXLNA TXN TXNDC12 TXNDC5 TXNDC9 TXNL1 TXNRD1 U2AF2 UBA1 UBA6 UBAP2L UBE2C UBE2N UBE2V1 UBQLN1 UCHL3 UGDH UGP2 UPF1 UPP1 UQCR10 UQCRB UQCRC1 UQCRC2 UQCRQ USO1 USP14 VAMP3 VAMP8 VAPA VAT1 VCL VCP VDAC1 VDAC2 VIM VPS26A VPS29 WARS1 WBP2 WDR1 XPO1 XPO5 XRCC5 XRCC6 YAP1 YBX1 YKT6 YWHAB YWHAE YWHAG YWHAQ YWHAZ ZMPSTE24 ZYX

Column: 41467_2025_61897_MOESM8_ESM.xlsx-Fig_S3-Fig_S3B_C
Genes (24): ACO1 ACO2 CS DLAT DLST FH IDH1 IDH2 IDH3A IDH3B IDH3G KGD4 MDH1 MDH2 PC PDHA1 PDHB SDHA SDHB SDHC SDHD SUCLA2 SUCLG1 SUCLG2
